Paper: PMC12698819
Gene lists read by software from the paper's tables and supplementary files (Rummagene). Names were converted to human gene symbols, whatever the organism studied; row order is not kept.

Column: 12035_2025_Article_5602.nxml-Table_2-Gene
Genes (11): ADAM10, BIN1, CD2AP, CD33, CLU, MTHFR, PICALM, PILRA, SLC10A2, TREM2, ZCWPW1
